Paper: PMC10162964
Source: Rummagene, which extracts columns of genes from supplementary tables. Genes are given as human symbols even where the study used another organism, and not in the table's order.

Column: 41398_2023_2409_MOESM1_ESM.xlsx-smkinit-Unnamed_7
Caption: We previously reported **1**  Supplementary Table 1
Genes (9): EPHX2 SPATS2 NT5C2 TTC29 NFAT5 ZBTB20 NCAM1 BRWD1 ITIH3

Column: 41398_2023_2409_MOESM1_ESM.xlsx-smkcess-Unnamed_7
Caption: We previously reported **1**  Supplementary Table 1
Genes (7): DBH CHRNA4 SCAI MAPKAP1 BSN DRD2 CYP2A6

Column: 41398_2023_2409_MOESM1_ESM.xlsx-AUD-Unnamed_7
Caption: We previously reported **1**  Supplementary Table 1
Genes (12): KLB FANCL PLCL2 GCKR FTO DRD2 SLC39A8 ARHGAP15 CNTLN ADH1B SIX3 MTCH2

Column: 41398_2023_2409_MOESM1_ESM.xlsx-AC-Unnamed_7
Caption: We previously reported **1**  Supplementary Table 1
Genes (22): VRK2 ADH1B GCKR KLB KLHDC7A TRIB1 SIX3 LRBA PKHD1 SLC39A8 COBLL1 FTO PCLO SERPINA1 ZC3H7B FAIM2 FIBCD1 BAHCC1 FNBP4 NEGR1 SORL1 PPP1R1B

Column: 41398_2023_2409_MOESM1_ESM.xlsx-smkinit_Xu-Unnamed_1
Caption: We previously reported **1**  Supplementary Table 1
Genes (9): NEGR1 ARAP2 NCAM1 GRIK4 FMNL3 ZBTB20 PTCH1 EPHX2 SPATS2

Column: 41398_2023_2409_MOESM1_ESM.xlsx-smkcess_Xu-Unnamed_1
Caption: We previously reported **1**  Supplementary Table 1
Genes (7): FAM163B NICN1 CHRNA4 CYP2A6 CHRNA2 DRD2 NR5A2

Column: 41398_2023_2409_MOESM2_ESM.xlsx-smkinit-Unnamed_7
Caption: Leveraging the summary statistics from single-trait GWAS for smoking initiation and AUD, MTAG identified **2**  Supplementary Table 2
Genes (12): ADH1B NFAT5 NCAM1 ZBTB20 EPHX2 BANK1 PLCL2 NT5C2 NOL4L USP4 DRD2 SPATS2

Column: 41398_2023_2409_MOESM2_ESM.xlsx-smkcess-Unnamed_7
Caption: Leveraging the summary statistics from single-trait GWAS for smoking initiation and AUD, MTAG identified **2**  Supplementary Table 2
Genes (11): DPP6 CHD7 SLC39A8 FTO DRD2 ADH1B NICN1 GCKR PPP6C CHRNA4 CSMD3

Column: 41398_2023_2409_MOESM2_ESM.xlsx-Colocal_GSCAN-Unnamed_3
Caption: Leveraging the summary statistics from single-trait GWAS for smoking initiation and AUD, MTAG identified **2**  Supplementary Table 2
Genes (20): ARID5B ZBTB20 PLCL2 CTTNBP2 FOXP1 PPP6C NOL4L SEMA6D NAV2 MAPT FAM163A BARHL2 NRXN3 CYP2A6 NCAM1 REV3L TTC29 CHRNA4 BDNF PCDH9
